Paper: PMC9076915 (part 1 of 4)
Source: Rummagene, which extracts columns of genes from supplementary tables. Genes are given as human symbols even where the study used another organism, and not in the table's order.

Column: 41523_2022_428_MOESM4_ESM.xlsx-Differentially_expressed_genes-Ensembl_gene_id
Caption: a strong enrichment of two stem-cell-associated gene signatures in post-treatment samples (Supplementary data file **3**)  Supplemental data set 3
Genes (2469): ABCA1, ABCA10, ABCA3, ABCA4, ABCA6, ABCA8, ABCA9, ABCB5, ABCC4, ABCG2, ABI3BP, ABL1, ABL2, ABTB3, ACAD9, ACADL, ACAN, ACBD7, ACER2, ACKR1, ACO1, ACOT4, ACVR1, ACVR2A, ACYP1, ADAM12, ADAM22, ADAM23, ADAM33, ADAMDEC1, ADAMTS1, ADAMTS16, ADAMTS2, ADAMTS20, ADAMTS3, ADAMTS5, ADAMTSL1, ADAMTSL4, ADAT3, ADCY1, ADCY2, ADCY5, ADD3, ADGRA2, ADGRD1, ADGRF1, ADGRL2, ADGRL3, ADORA2B, ADPRM, AEBP2, AEN, AFAP1, AFF1, AFF2, AFG2A, AFP, AGL, AGMAT, AGPAT3, AGPAT4, AGR2, AGR3, AHDC1, AHNAK, AHNAK2, AHR, AIMP2, AK2, AK5, AKAP11, AKAP12, AKAP13, AKAP19, AKAP6, AKAP8, AKR1A1, AKR7A3, AKR7L, AKT1, AKT1S1, AKT3, ALAD, ALDH1A1, ALDH1A2, ALDH1L2, ALG3, ALKBH7, ALKBH8, ALPL, ALX3, ALX4, AMOT, AMOTL1, AMOTL2, AMZ1, ANAPC11, ANGPTL1, ANK2, ANKEF1, ANKFY1, ANKRD13D, ANKRD18A, ANKRD33B, ANKRD53, ANKRD6, ANKS1A, ANKS6, ANLN, ANO6, ANOS1, ANTXR2, ANXA1, ANXA3, ANXA4, AOX1, AP2S1, APC, APCDD1L, APEH, APOD, APOLD1, APPL2, APRT, ARB2A, ARC, ARFGAP3, ARFGEF2, ARHGAP10, ARHGAP11A, ARHGAP12, ARHGAP20, ARHGAP21, ARHGAP24, ARHGAP28, ARHGAP36, ARHGAP5, ARHGEF10, ARHGEF25, ARHGEF38, ARHGEF39, ARHGEF4, ARHGEF40, ARID1B, ARID5B, ARL10, ARL3, ARL4C, ARL6IP1, ARMCX4, ARMH4, ARNT, ARPC3, ARPC5L, ARRDC3, ARSK, ARSL, ASAP1, ASCC3, ASF1B, ASH1L, ASNS, ASPA, ASPM, ASPN, ASPRV1, ASTN1, ASXL2, ASXL3, ATAD2, ATAD3A, ATF3, ATF7, ATG9B, ATL1, ATMIN, ATOH8, ATP10D, ATP11B, ATP13A2, ATP13A5, ATP2B4, ATP5F1E, ATP5IF1, ATP5MC2, ATP5ME, ATP5MF, ATP5MJ, ATP5MK, ATP5PD, ATP5PF, ATP5PO, ATP6V0B, ATP6V1B1, ATP8B2, ATP8B3, ATRN, ATXN1, ATXN1L, ATXN7L2, AUNIP, AUP1, AURKA, AURKAIP1, AURKB, AVL9, AVPR2, B3GNT4, B3GNT5, B3GNT9, B4GALNT4, BABAM1, BACE1, BACH1, BACH2, BAG2, BAMBI, BBC3, BBS2, BBS4, BBX, BCAR3, BCKDHB, BCL2L12, BEND5, BEND6, BHLHE22, BHMT2, BICC1, BICD1, BICRAL, BIRC5, BLM, BLOC1S1, BLTP1, BMP2, BMPR1A, BMPR2, BNC2, BOC, BOD1L1, BORA, BRAF, BRD10, BRIP1, BRME1, BST2, BTF3L4, BTG1, BUB1, BUB1B, BUB3, C19orf12, C19orf33, C19orf44, C1QTNF2, C1QTNF7, C1R, C1S, C1orf50, C21orf58, C3orf62, C3orf80, C5AR2, C6orf141, C6orf62, C6orf89, C7, C8orf88, CA8, CAB39, CACHD1, CACNA1C, CACNA1G, CACNA1I, CACNG4, CALD1, CALN1, CAMK1D, CAMK2D, CAMK2N2, CAMSAP2, CAPN2, CAPN6, CARD19, CARS2, CASK, CASP3, CAST, CATSPERE, CAVIN1, CAVIN2, CBFA2T3, CBLC, CBX3, CC2D2A, CCDC106, CCDC112, CCDC122, CCDC18, CCDC71L, CCDC8, CCDC80, CCHCR1, CCN1, CCN2, CCN3, CCN5, CCNA2, CCNB1, CCNB2, CCNE2, CCNF, CCNG1, CCS, CCSER2, CCT2, CCT5, CCT6A, CCT8, CD109, CD19, CD209, CD22, CD248, CD302, CD47, CD6, CDC14B, CDC20, CDC25A, CDC25C, CDC34, CDC42BPA, CDC42EP3, CDC45, CDC50A, CDC6, CDC7, CDCA2, CDCA3, CDCA4, CDCA5, CDCA7L, CDCA8, CDH23, CDHR3, CDIN1, CDK1, CDK14, CDK2AP2, CDK5, CDK5R1, CDK6, CDKL1, CDKN1A, CDKN1C, CDKN2D, CDKN3, CDT1, CELSR1, CELSR2, CELSR3, CENPA, CENPE, CENPF, CENPI, CENPK, CENPM, CENPN, CENPO, CENPU, CEP112, CEP120, CEP55, CEP85, CEP85L, CFAP298, CFI, CFL1, CH25H, CHAC1, CHAC2, CHAD, CHAF1B, CHCHD1, CHD9, CHEK1, CHIC1, CHL1, CHST3, CHST6, CHST8, CHSY3, CIB1, CILK1, CILP, CILP2, CISD2, CIT, CITED1, CKAP2, CKAP2L, CKMT2, CKS2, CLCA2, CLCN4, CLCN6, CLDN11, CLEC17A, CLEC4E, CLIP1, CLIP4, CLMP, CLN6, CLPP, CLPTM1L, CLSPN, CLSTN2, CLU, CMA1, CMYA5, CNDP2, CNIH2, CNIH3, CNKSR2, CNN1, CNN3, CNRIP1, CNST, CNTN1, CNTNAP1, CNTNAP2, COA1, COL14A1, COL16A1, COL17A1, COL1A2, COL22A1, COL25A1, COL3A1, COL5A1, COL5A2, COL6A1, COL6A2, COL6A3, COL6A6, COLEC11, COLEC12, COMMD4, COPE, COPS9, COQ2, COQ4, COQ5, CORO2A, CORO2B, COX5A, COX5B, COX6A1, COX6B1, COX7A2, COX7A2L, COX8A, CPA4, CPE, CPEB1, CPNE7, CPNE8, CPQ, CPSF3, CPXM1, CRAMP1, CREB3L2, CREB5, CREBBP, CREBRF, CRIM1, CRISPLD1, CRISPLD2, CRY2, CRYBG3, CSDC2, CSGALNACT1, CSNK2B, CSPG5, CSRNP1, CSRNP3, CST1, CST2, CTDSPL2, CTHRC1, CTPS1, CTR9, CTSG, CTSO, CTTNBP2, CTXN1, CWC22, CX3CL1, CXCL12, CXCR3, CXCR5, CXXC5, CYB561D1, CYB561D2, CYBRD1, CYP11A1, CYP20A1, CYP27B1, CYP2R1, CYP2U1, CYP4B1, CYP4F12, CYP4Z1, CYP7B1, CYRIA, DAB2, DACT3, DBF4, DBNDD1, DCAF13, DCAF15, DCHS1, DCHS2, DCLK1, DCLK2, DCN, DCP1B, DCUN1D3, DDB2, DDIAS, DDR2, DDRGK1, DDX39A, DDX56, DENND2B, DENND4A, DEPDC1, DEPDC1B, DEPDC5, DEPP1, DES, DESI2, DET1, DGKI, DHCR7, DHFR, DHFR2, DHPS, DHX38, DIAPH3, DIP2B, DIP2C, DIRAS3, DISP1, DKK2, DLC1, DLG2, DLGAP5, DMD, DMGDH, DMRT2, DNAAF2, DNAH6, DNAI3, DNAJA4, DNAJB11, DNAJB4, DNAJB5, DNAJC13, DNAJC24, DNAJC7, DNAJC9, DNM1, DNM3, DNMBP, DNPH1, DOCK1, DOK6, DOK7, DOLPP1, DONSON, DPAGT1, DPP3, DPP4, DPP8, DPT, DPY30, DPYD, DPYSL2, DPYSL3, DRAM1, DRAP1, DSC3, DSCC1, DSE, DSEL, DSN1, DST, DTL, DTYMK, DUSP19, DUSP28, DYNC2H1, DYNC2I2, DYNLL1, DYNLT1, DYRK1A, DZIP1, E2F1, E2F2, E2F5, E2F8, EBF1, EBF3, EBP, ECE2, ECHS1, ECI1, ECM2, ECRG4, ECT2, EDA, EDA2R, EDC4, EDEM2, EDF1, EDN1, EEA1, EEF1A2, EEF2K, EEPD1, EFHC2, EFNA5, EGFL6, EGFR, EGR2, EGR3, EHBP1, EHD4, EIF2S2, EIF3J, EIF4EBP1, EIF5AL1, ELF2, ELK3, ELMO3, ELN, ELOB, ELOF1, ELOVL4, EMC3, EMC9, EMILIN1, EMILIN2, EML1, EMP1, EMX2, ENAH, ENC1, ENDOG, ENHO, ENO3, ENOX1, ENPP5, ENTPD3, ENTR1, EOMES, EP300, EPB41L2, EPC1, EPCAM, EPHA2, EPHA3, EPHA8, EPHX4, ERBB4, ERCC6L, ERICH3, ESCO2, ESM1, ESPL1, ESRRA, ESYT2, ETFB, ETS2, EVA1A, EVA1B, EVC, EVC2, EVI5, EXO1, EXOC6, EXOC6B, EXOSC4, EXOSC9, EXT1, EYA4, EZH2, F12, F2RL2, F3, FA2H, FADD, FADS2, FAM107A, FAM107B, FAM111B, FAM131B, FAM13A, FAM13C, FAM161B, FAM167A, FAM169A, FAM171B, FAM174C, FAM180A, FAM181B, FAM193A, FAM234A, FAM3C, FAM89B, FANCA, FANCD2, FANCF, FANCG, FANCI, FARSA, FAS, FAT1, FAT3, FAT4, FAU, FBLN1, FBLN2, FBLN5, FBLN7, FBN1, FBXL18, FBXL3, FBXL6, FBXO11, FBXO17, FBXO32, FBXO38, FBXO41, FBXO43, FBXO5, FBXW11, FBXW9, FCMR, FCN1, FCRL1, FCRL3, FDXR, FEN1, FER, FERMT1, FERMT2, FEZ1, FGF2, FGF7, FGGY, FHIP2A, FHL1, FHOD3, FIBIN, FIBP, FILIP1, FILIP1L, FKBP14, FKBP2, FKBP3, FKBP4, FKBP7, FKBP9, FLNA, FLNC, FLRT2, FLYWCH1, FMO4, FNDC1, FNDC10, FNDC3A, FNDC3B, FNDC4, FNDC5, FOLR2, FOSL1, FOXC1, FOXF1, FOXF2, FOXM1, FOXN3, FOXO1, FOXO3, FOXO4, FOXP2, FOXP3, FRAT2, FREM1, FRMD3, FRMD5, FRMD6, FRRS1, FRY, FSCN1, FSIP1, FSTL1, FTO, FUT1, FUT4, FZD7, GABPA, GABRB2, GADD45A, GADD45B, GADD45G, GALNT11, GALNT12, GALNT13, GALNT15, GALNT17, GAMT, GAPDH, GARRE1, GAS1, GAS6, GAS7, GATA6, GBP3, GBP6, GCNT4, GDF15, GDI1, GDPGP1, GEM, GEMIN7, GEMIN8, GEN1, GFRA1, GFUS, GGCX, GGH, GIGYF2, GINS1, GINS2, GINS3, GINS4, GIPC1, GLG1, GLI2, GLI3, GLIPR1, GLIPR2, GLIS1, GLIS3, GLRA3, GNAQ, GNG12, GNG2, GNG5, GOLGB1, GOLIM4, GOLM2, GON7, GOPC, GPAA1, GPATCH8, GPC6, GPM6A, GPNMB, GPR143, GPR156, GPR158, GPR161, GPR18, GPR65, GPR82, GPR88, GPRASP1, GPRASP2, GPRASP3, GPRIN1, GPT2, GPX8, GRAMD1A, GRAMD2A, GRAMD2B, GREB1, GREM2, GRHPR, GRIA1, GRID1, GRIK3, GRIP1, GRIP2, GRK6, GSN, GSTM5, GTF3A, GTSE1, GUCY1A1, GUF1, GXYLT2, GYPC, GZMK, H1-10, H2AX, H2AZ1, H3-3A, H6PD, HAAO, HABP4, HAGH, HAGHL, HAMP, HAND2, HAS1, HAS3, HASPIN, HAUS1, HAUS8, HBEGF, HCFC2, HCN2, HDC, HDDC3, HECTD2, HEG1, HELLS, HELZ, HEPH, HERC3, HES4, HES6, HEXIM2, HFE, HGF, HHEX, HIC1, HIF1A, HIGD2A, HIPK3, HIRA, HIVEP1, HIVEP2, HJURP, HLF, HM13, HMCN1, HMCN2, HMG20A, HMG20B, HMGB2, HMGB3, HMGN1, HMMR, HNRNPAB, HOMER1, HOOK2, HOOK3, HOXA3, HPGD, HPS6, HROB, HS3ST3A1, HS3ST3B1, HS6ST2, HSD11B2, HSH2D, HSPA12B, HSPA4L, HSPA8, HSPB6, HSPE1, HSPG2, HTATIP2, HTR2A, HTR7, HTRA1, HYAL3, HYCC1, HYLS1, IBSP, ICAM3, ICOS, ID4, IER5L, IFI16, IFI27L1, IFT172, IFT25, IFT43, IGDCC4, IGF1, IGF2, IGF2BP2, IGF2R, IGIP, IGSF1, IGSF10, IHO1, IL17D, IL17RB, IL17RD, IL1R1, IL1RAP, IL20, IL34, IL6, IMMP1L, IMPA2, INPP5F, INSIG2, INSM1, INTS11, IPO4, IQGAP3, IQSEC3, IRAG1, IRF2BP2, IRF7, IRS2, ISCU, ISG20, ISM1, ISOC2, ITGA2, ITGA8, ITGAV, ITIH5, ITM2B, ITPA, ITPKB, ITPR1, ITPR3, ITPRIP, ITSN1, JADE1, JAG1, JAM2, JAM3, JCAD, JDP2, JHY, JMJD1C, JMY, JOSD2, JPT1, JRKL, KANSL1, KANSL1L, KATNAL1, KCNA1, KCNA6, KCNF1, KCNJ11, KCNJ12, KCNK1, KCNK15, KCNK6, KCNMB4, KCNQ3, KCNS2, KCTD12, KCTD16, KDELR1, KDM4B, KDM4C, KDM4D, KDM6A, KERA, KGD4, KHDRBS3, KHK, KIAA0825, KIAA1210, KIAA1217, KIAA1328, KIAA1549L, KIAA1586, KIDINS220, KIF11, KIF13A, KIF14, KIF15, KIF18A, KIF18B, KIF20A, KIF21A, KIF21B, KIF23, KIF24, KIF26B, KIF2C, KIF4A, KIF7, KIFC1, KIRREL1, KISS1R, KITLG, KLF12, KLF16, KLF5, KLF6, KLF7, KLF9, KLHDC7A, KLHL13, KLHL2, KLHL20, KLHL38, KLHL4, KLK4, KMT2A, KNL1, KNOP1, KNSTRN, KNTC1, KPNA2, KPNA5, KREMEN2, KSR1, KSR2, L3MBTL3, LAGE3, LAMA1, LAMA2, LAMB1, LAMC1, LAMTOR2, LAMTOR5, LARP6, LATS1, LATS2, LBHD1, LCA5, LCAT, LDB2, LDLRAD3, LEPR, LFNG, LGI2, LHFPL2, LIF, LIFR, LILRB5, LIMA1, LIMCH1, LIMK2, LMNA, LMNB1, LNP1, LONRF1, LOX, LPAR1, LPAR2, LPCAT2, LPP, LRATD1, LRCH1, LRCH2, LRCH3, LRFN4, LRFN5, LRIG3, LRP1, LRP4, LRP8, LRR1, LRRC17, LRRC24, LRRC45, LRRC4C, LRRC58, LRRC70, LRRK1, LRRK2, LRRN1, LRRN3, LRRN4CL, LRRTM2, LSAMP, LSM1, LSM11, LSM7, LTAP1, LTBP3, LUZP1, LUZP2, LY6D, LY6E, LYNX1, LYVE1, MAB21L1, MACROD1, MAD2L1, MAD2L1BP, MAD2L2, MAFB, MAGEE1, MAGI2, MAMDC2, MAML1, MAML2, MAN1A1, MAN1C1, MAN2A1, MANF, MAOB, MAP1A, MAP1B, MAP1LC3C, MAP3K14, MAP3K4, MAP3K9, MAP4K4, MAP4K5, MAP6D1, MAP7D3, MAPKAPK2, MAPKBP1, MAPT, MARCHF8, MARCHF9, MARCKSL1, MASP1, MAST1, MAZ, MB21D2, MBD5, MBNL1, MBNL2, MBNL3, MBOAT1, MCC, MCM10, MCM4, MCM7, MCPH1, MCRIP2, MCTP2, MCTS1, MDFIC, MDGA1, MDM2, MED18, MED19, MEDAG, MEGF6, MEIS1, MEIS2, MELK, MEOX1, METTL16, METTL26, MEX3A, MFAP4, MFSD12, MGA, MGAT4B, MGMT, MICB, MICOS13, MICU3, MID1, MID2, MIDEAS, MIEN1, MIF, MINAR1, MISP3, MITF, MKI67, MKLN1, MME, MMP1, MMP16, MMP19, MMP2, MMP23B, MMRN1, MN1, MOB3B, MORC4, MOSMO, MPDZ, MPND, MPST, MPZL1, MRAS, MRC2, MRGPRF, MRPL12, MRPL13, MRPL14, MRPL17, MRPL20, MRPL23, MRPL27, MRPL32, MRPL41, MRPL51, MRPL52, MRPL54, MRPL57, MRPS12, MRPS18C, MRPS26, MRPS34, MS4A1, MS4A14, MSRB3, MT1M, MTA2, MTCH2, MTCL1, MTHFD2, MTHFR, MTMR10, MTMR11, MTO1, MTR, MTUS1, MTX2, MUCL1, MVB12B, MXD3, MXRA5, MYB, MYBL1, MYBL2, MYBPC1, MYCBP2, MYDGF, MYEF2, MYH10, MYL3, MYL5, MYLK, MYO1B, MYO1E, MYO9A, MYRIP, MYT1, MZT2A, MZT2B, N4BP3, NAA10, NAALAD2, NAALADL2, NADK, NADSYN1, NALCN, NAP1L2, NAP1L3, NAV3, NBEA, NCAM1, NCAPG, NCAPH, NCOA1, NCOA2, NCOA3, NCOA7, NDC80, NDFIP1, NDN, NDNF, NDP, NDUFA1, NDUFA11, NDUFA12, NDUFA13, NDUFA3, NDUFA8, NDUFB1, NDUFB10, NDUFB11, NDUFB2, NDUFB3, NDUFB7, NDUFB9, NDUFC2, NDUFS3, NDUFS5, NDUFS7, NDUFS8, NDUFV3, NECTIN3, NEDD8, NEDD9, NEFH, NEFM, NEGR1, NEIL3, NEK10, NEK2, NEK7, NEURL1, NEXN, NFAT5, NFATC2IP, NFATC3, NFATC4, NFE2L2, NFIB, NFIL3, NFIX, NFKBIA, NHERF1, NHSL1, NHSL2, NICOL1, NID1, NKAIN1, NKX6-1, NLGN2, NME1, NMT2, NOP10, NOP56, NOP58, NOSIP, NPAS3, NPAT, NPDC1, NPTX2, NPW, NPY1R, NPY5R, NR2C2AP, NR2F1, NR3C1, NR3C2, NR4A1, NR4A3, NRARP, NRK, NRP1, NSD2, NT5E, NTAQ1, NTHL1, NTN4, NTN5, NTRK2, NUAK1, NUDT11, NUDT2, NUDT22, NUDT4, NUDT5, NUF2, NUP210, NUP62, NUSAP1, NXN, NYNRIN, OAF, OCIAD2, OGN, OIP5, OLFML1, ORC6, ORMDL2, OSBPL9, OSR1, OSR2, OTUB1, OXSM, P2RX5, P2RY11, P3H1, P3H3, P4HA3, PABPC4L, PABPN1, PAFAH1B3, PALS2, PAM, PAPLN, PAPPA, PAPSS2, PAQR4, PARD3B, PARD6G, PARM1, PARVA, PAX5, PBDC1, PBK, PBXIP1, PCDH18, PCDH7, PCDHA10, PCDHA6, PCDHB10, PCDHB11, PCDHB12, PCDHB14, PCDHB4, PCDHB5, PCDHB7, PCDHGA12, PCDHGA2, PCDHGA3, PCDHGA5, PCDHGA6, PCDHGA9, PCDHGB2, PCDHGB6, PCDHGB7, PCDHGC3, PCGF5, PCLAF, PCNP, PCNX1, PCOLCE, PCP2, PCSK1, PCSK5, PCYT1B, PDCD5, PDE1A, PDE3A, PDE4B, PDE4D, PDE6D, PDE7B, PDGFD, PDGFRA, PDGFRB, PDGFRL, PDK4, PDP1, PDS5B, PDZD2, PDZD8, PDZK1, PDZRN3, PDZRN4, PEAK1, PELI2, PER1, PER2, PERP, PET100, PEX3, PFDN6, PFKL, PFN1, PGAP1, PGLS, PGM5, PGP, PHACTR2, PHEX, PHF2, PHF20L1, PHF3, PHGR1, PHKG2, PHLDA1, PHLDA3, PHLDB2, PHLPP1, PHTF1, PI3, PIANP, PIAS1, PIBF1, PID1, PIF1, PIGF, PIGK, PIH1D1, PIK3CA, PIK3R1, PIK3R4, PIM1, PIMREG, PIN1, PIN4, PIP4P2, PITX2, PJA2, PKD2, PKIA, PKMYT1, PKP1, PLA2G10, PLA2G4A, PLA2R1, PLAC9, PLAGL1, PLCB1, PLCD1, PLCL2, PLD1, PLEK2, PLEKHA3, PLEKHF1, PLEKHG1, PLEKHH1, PLEKHH2, PLEKHJ1, PLEKHM1, PLEKHM3, PLK1, PLK2, PLK3, PLK4, PLP2, PLPP1, PLPP3, PLPP7, PLPPR3, PLS3, PLSCR4, PLTP, PLXDC2, PLXNA2, PLXNB2, PNMA8B, PNP, PNPLA3, POC1A, PODN, POGLUT2, POGLUT3, POLB, POLD2, POLD4, POLE2, POLH, POLK, POLQ, POLR1C, POLR1G, POLR2G, POLR2H, POLR2I, POLR2M, POMP, POP7, POU2AF3, POU6F1, PPAN, PPARA, PPARGC1A, PPFIA2, PPFIBP1, PPHLN1, PPIA, PPIC, PPIP5K1, PPM1D, PPM1G, PPM1J, PPP1CA, PPP1R12A, PPP1R12B, PPP1R14B, PPP1R16A, PPP1R3B, PPP1R3C, PPP1R3G, PPP2CB, PPP2R3A, PPP3CA, PPP3CC, PPP4C, PQBP1, PRC1, PRDM2, PRDM5, PRDM6, PRDM8, PRDX1, PREB, PRELID1, PREX1, PRICKLE1, PRICKLE2, PRKAA1, PRKACB, PRKCA, PRKD1, PRKD3, PRKG1, PRKG2, PRKN, PRKRA, PRMT1, PRMT9, PRNP, PROS1, PROSER3, PRPF8, PRR11, PRR16, PRR19, PRR5L, PRRC2C, PRRG1, PRRG3, PRRG4, PRRX1, PRSS12, PRSS21, PRTFDC1, PRTG, PRXL2B, PSMA1, PSMA4, PSMA5, PSMC3IP, PSMD8, PSPN, PSRC1, PTCHD4, PTGFR, PTGFRN, PTGIS, PTGS2, PTMA, PTN, PTPN13, PTPN14, PTPN18, PTPN21, PTPRD, PTRH1, PTRH2, PTRHD1, PTTG1, PTX3, PXDC1, PYCR3, PYGO1, QKI, RAB11FIP2, RAB11FIP5, RAB23, RAB29, RAB38, RAB3B, RAB3GAP1, RAB3IL1, RAB4B, RAB8B, RABAC1, RABL6, RACGAP1, RAD51, RAD51AP1, RAD54L, RAI14, RALY, RAN, RANGAP1, RAPGEF2, RAPGEFL1, RAPH1, RASA3, RASAL2, RASD1, RASGRP1, RASSF9, RBBP7, RBFA, RBFOX2, RBL2, RBM43, RBMS1, RBMS3, RBPJ, RBX1, RCAN1, RCC1, RCCD1, RCE1, RCN3, RECK, RECQL4, REEP4, REV3L, REXO5, RFC4, RFTN2, RFX7, RFXANK, RGL1, RGMA, RGS1, RGS16, RGS22, RHBDD1, RHBDD3, RHOU, RIC1, RIMS4, RIN2, RIPPLY3, RMI1, RMI2, RMND5B, RNASEH2A, RNASEH2C, RNASEL, RNASET2, RND3, RNF111, RNF113A, RNF144A, RNF150, RNF169, RNF181, RNF185, RNF217, RNF223, RNFT2, RNPEPL1, ROBO1, ROBO2, ROCK2, ROR1, ROR2, RORA, RORB, RPL17, RPL18, RPL28, RPL29, RPL35, RPL36AL, RPL39, RPP25L, RPS2, RPS26, RPS6KA3, RPS6KC1, RRAD, RRM2, RRM2B, RSPO1, RTKN2, RTL10, RTN3, RTN4R, RTRAF, RUNX1T1, RUNX2, RUSC2, RYBP, RYR2, RYR3, SAC3D1, SACK1D, SACS, SAMD1, SAMD4A, SAMD5, SAMD8, SAMTOR, SANBR, SAPCD2, SATB2, SAV1, SBF2, SBK1, SBK2, SC5D, SCAF8, SCAND1, SCAPER, SCARA3, SCG2, SCG5, SCN2A, SCN2B, SCN3A, SCN7A, SCRN1, SCUBE1, SDF2L1, SDSL, SEC11C, SEC14L2, SEC23A, SEC61B, SEC61G, SECISBP2L, SELE, SELENOP, SELENOS, SELP, SEMA3A, SEMA3D, SEMA3E, SEMA4D, SEMA5A, SEMA6D, SENP6, SEPTIN11, SEPTIN3, SEPTIN8, SERINC1, SERPINA1, SERPINA6, SERPINB5, SERPINE1, SERPING1, SERTAD2, SESN1, SESTD1, SETBP1, SETX, SFRP2, SFRP4, SFXN2, SFXN4, SGCB, SGCD, SGCE, SGK1, SGK3, SGMS1, SGMS2, SGO1, SGO2, SGSH, SH2D1A, SH3BP1, SH3BP5, SH3D19, SH3PXD2A, SH3PXD2B, SH3TC2, SHANK1, SHARPIN, SHF, SHISAL1, SHLD3, SHMT2, SHOX2, SHPRH, SHROOM1, SIGIRR, SIVA1, SKA1, SKA3, SLC12A4, SLC12A6, SLC12A9, SLC16A2, SLC16A4, SLC17A7, SLC17A9, SLC19A1, SLC1A5, SLC22A4, SLC25A15, SLC25A19, SLC25A33, SLC25A39, SLC25A5, SLC27A2, SLC28A3, SLC29A1, SLC29A2, SLC2A12, SLC2A13, SLC2A3, SLC2A8, SLC30A2, SLC30A4, SLC33A2, SLC35A5, SLC35E2B, SLC35G2, SLC37A4, SLC39A10, SLC39A3, SLC39A4, SLC41A2, SLC4A2, SLC4A7, SLC52A2, SLC60A1, SLC6A11, SLC7A5, SLC9A6, SLIRP, SLIT2, SLIT3, SLITRK6, SLK, SMAD5, SMAD9, SMARCA1, SMARCA2, SMC4, SMG6, SMIM10, SMIM10L2B, SMIM22, SMIM26, SMKR1, SMO, SMOC1, SMOC2, SMPDL3B, SNAI2, SNCAIP, SNRPA, SNRPB, SNRPB2, SNRPD1, SNRPE, SNRPG, SNTB2, SNX13, SNX18, SNX21, SNX27, SNX9, SOBP, SOCS1, SOCS2, SOCS5, SOD1, SORCS2, SOS1, SOWAHA, SOWAHB, SOX12, SOX6, SP1, SP4, SPAG5, SPAG9, SPARC, SPARCL1, SPART, SPATA18, SPATS2L, SPC24, SPC25, SPCS1, SPIN1, SPINDOC, SPINK8, SPON2, SPOUT1, SPRY1, SPRY2, SRGAP1, SRPX, SRSF12, SRSF2, SRSF7, SSC5D, SSPN, SSR4, ST3GAL2, STAC, STAG1, STARD10, STARD9, STAT5B, STEAP2, STEAP4, STIL, STIM2, STIP1, STK26, STK32A, STK35, STMN1, STOM, STON1, STOX2, STRBP, STS, STXBP2, STXBP5, STXBP6, SUFU, SULT1C4, SURF1, SURF2, SVEP1, SVIL, SVOPL, SWSAP1, SYNE1, SYNE3, SYNE4, SYNGR3, TAB2, TACC1, TACC3, TAF1, TAF3, TAF8, TAFA2, TALDO1, TANGO6, TBC1D16, TBC1D2B, TBC1D8B, TBCB, TBCC, TBCEL, TBX15, TBX18, TBX5, TCEAL1, TCEAL2, TCEAL7, TCF12, TCF19, TCF7L1, TCF7L2, TCIM, TCP11L2, TEAD1, TEDC1, TEDC2, TENM3, TENT5A, TESMIN, TET1, TET2, TEX264, TFAP4, TFDP2, TFF1, TFF3, TFPT, TFR2, TGFA, TGFB3, TGFBR2, TGFBR3, TGIF2, THBD, THEM6, THRA, THRB, TIAM2, TICRR, TIFA, TIGD3, TIMCC, TIMELESS, TIMM10, TIMM13, TIMM17B, TIMM8B, TIMP1, TIMP2, TJP1, TJP2, TK1, TKT, TLCD1, TLCD4, TLE4, TLN2, TLR10, TLR3, TM7SF2, TMC5, TMCC3, TMEM117, TMEM119, TMEM121B, TMEM125, TMEM130, TMEM131, TMEM132C, TMEM132E, TMEM134, TMEM145, TMEM147, TMEM156, TMEM200A, TMEM200C, TMEM201, TMEM215, TMEM223, TMEM229B, TMEM238, TMEM240, TMEM245, TMEM258, TMEM43, TMEM59L, TMEM64, TMEM8B, TMEM92, TMEM97, TMPRSS2, TMPRSS4, TMTC1, TMTC2, TMTC4, TMUB1, TMX4, TNC, TNF, TNFAIP3, TNFRSF10B, TNFRSF10C, TNFRSF18, TNFRSF19, TNKS, TNKS2, TNNT3, TNRC6B, TNS1, TNS2, TNXB, TOMM40, TONSL, TOP1MT, TOP2A, TOP6BL, TOR1AIP1, TOR2A, TOX, TP53BP2, TP73, TPD52, TPI1, TPRKB, TPSG1, TPST1, TPX2, TRABD, TRABD2B, TRAF3, TRAF3IP3, TRAF7, TRAM2, TRAPPC3, TRAPPC6A, TRH, TRIB3, TRIM11, TRIM2, TRIM22, TRIM25, TRIM26, TRIM27, TRIM28, TRIM36, TRIM9, TRIP10, TRIP13, TRO, TROAP, TRPC1, TRPM7, TRPT1, TSC22D1, TSC22D2, TSEN54, TSG101, TSHZ1, TSHZ2, TSHZ3, TSPAN11, TSPAN17, TSPAN8, TSPYL2, TSPYL5, TST, TTBK2, TTC23, TTC23L, TTC28, TTC9C, TTK, TTLL12, TUB, TUBA1B, TUBA1C, TUBB4B, TUBG1, TWIST1, TWIST2, TXN, TXNDC12, TXNDC17, TXNL1, TXNL4A, UBALD1, UBE2C, UBE2E2, UBE2E3, UBE2S, UBE2T, UBL3, UBL5, UBR1, UBR2, UBR3, UBTD2, UBXN7, UCK2, ULK3, UNC119, UNC5C, UPF1, UQCC2, UQCC3, UQCC6, UQCR10, UQCR11, USP25, USP51, USP53, UST, UTRN, UVRAG, VAMP8, VASH2, VASN, VDAC3, VEPH1, VGLL3, VGLL4, VIM, VMP1, VNN1, VPS11, VPS13C, VPS28, VRK2, VSNL1, VSTM4, VWCE, WDFY1, WDR62, WDR72, WDR76, WDR83, WLS, WNT11, WSCD2, WWOX, WWP2, WWTR1, XG, XIAP, XPC, XPNPEP2, XRCC1, XRCC3, YAP1, YBX2, YDJC, YIF1B, YKT6, YPEL4, YTHDF2, ZBED3, ZBED4, ZBTB10, ZBTB12, ZBTB20, ZBTB21, ZBTB3, ZBTB39, ZBTB4, ZC2HC1A, ZC3H12B, ZC3H13, ZC3HAV1, ZCCHC14, ZCCHC24, ZDBF2, ZDHHC1, ZDHHC12, ZDHHC14, ZDHHC15, ZDHHC21, ZDHHC23, ZDHHC4, ZEB1, ZEB2, ZFAND5, ZFHX4, ZFP30, ZFP36, ZFP36L1, ZFP36L2, ZFP37, ZFP90, ZFPL1, ZFPM2, ZFTA, ZFYVE1, ZFYVE9, ZMAT3, ZMYND10, ZMYND11, ZMYND15, ZNF101, ZNF12, ZNF121, ZNF124, ZNF148, ZNF200, ZNF25, ZNF267, ZNF280D, ZNF296, ZNF335, ZNF367, ZNF385D, ZNF391, ZNF423, ZNF436, ZNF438, ZNF443, ZNF462, ZNF468, ZNF469, ZNF473, ZNF48, ZNF483, ZNF511, ZNF521, ZNF532, ZNF544, ZNF563, ZNF581, ZNF593, ZNF608, ZNF682, ZNF695, ZNF697, ZNF701, ZNF704, ZNF711, ZNF726, ZNF736, ZNF749, ZNF77, ZNF786, ZNF79, ZNF799, ZNF823, ZNF843, ZNF92, ZNFX1, ZSCAN12, ZSCAN16, ZSCAN9, ZSWIM8, ZWINT, ZYG11B
